Paper: PMC12686426
Source: Rummagene, which extracts columns of genes from supplementary tables. Genes are given as human symbols even where the study used another organism, and not in the table's order.

Column: 41467_2025_66302_MOESM4_ESM.xlsx-Supplementary_Table_3-gene
Genes (312): CYP2C18, KLK1, KCNMB2, LYPD6B, OLFM4, CKS2, PSTPIP2, CFAP43, ST6GALNAC1, CAPN8, RPS21, REP15, MUC2, CACNA1A, NCAM1, MT1H, HLA-DRA, WDR49, RPS8, HEPACAM2, DUOX2, SOD3, CYP2C19, PCSK1N, UNC5D, RGS13, BPIFB1, TOP2A, ATP5F1B, ADGRG4, STK33, TUBA1B, TCN1, RPL26, MLN, ATP5MC3, EXOC6B, RPL5, LCN2, CHRNA7, SPMIP6, IRAG2, FRMD3, IFI27, ZG16B, THRB, CTNNAL1, RPL18A, XYLT1, HSP90AB1, PTPRT, GAPDH, SPIB, ATF3, MT2A, AQP5, RGS7, WFDC2, GUCA2A, PACRG, C6orf58, LRMDA, TFF1, CFAP47, ROBO1, PTMA, LRRIQ1, DCLK2, NR3C2, S100A14, RPL10A, RIMBP2, GALNT7, RPL15, NKD1, TESC, LEFTY1, NUCLEOLIN, GUCA2B, HES4, HES6, APOL1, TM4SF4, APOB, DMBT1, ANXA10, NUSAP1, RANBP1, CFAP54, CHRM3, ABI3BP, MUC13, TFF2, PCLAF, RP1, PHLDA2, CACNA2D1, RFX3, RPL12, PGC, RPL27A, TMEM190, FABP1, BST2, RPS9, PTTG1, TM4SF20, RBP2, APOA1, RPS15A, GLS, MUC17, PPARG, RPL7, MIA, FGF13, CEACAM5, HMGB1, CA1, SERPINA1, LGALS4, IGFBP7, AZGP1, RPSA, ITLN1, ODAM, KCNMA1, IGFBP2, DTHD1, NMU, FER1L6, POU2F3, CXCL17, S100A16, LYZ, EEF1B2, JAK2, RPLP1, ACER2, SULT1C2, FCGBP, MUC6, TSPO, DACH1, GNGT1, CLDN18, PCSK5, H2AZ1, ANPEP, SLC38A11, MKI67, CCNYL1, FMOD, RPS3A, TTR, RPL3, RPS3, ZG16, NBEA, REG4, MUCL3, GPX2, KRT8, TPPP3, ANKFN1, RPL34, ARHGAP24, FOS, GALNT8, HSP90AA1, SPINK4, TXN, IFITM3, STMN1, SCN2A, SELENOP, SLC12A2, RAN, RPS4X, ANXA2, RPL35, PRAP1, HMGCS1, DNAH12, ANK2, CCNB1, MT1G, TPX2, RPL41, RPL7A, SHISA6, GSN, TRHDE, GDF15, PPIB, PLCE1, KCNB2, SLC25A5, DOCK8, RPL32, CEACAM6, HOMER1, RPL37A, TCIM, CDHR3, GCG, ETHE1, RPS24, NOTCH2, XRCC4, SPAG16, IFI6, RPL13, BMX, HPCAL1, PSCA, RPS27, PLEKHA7, CIMIP1, CENPF, TMEM232, ISG15, DCDC1, TFF3, BCAS1, ALOX5, HSPE1, CA7, HPGDS, RPLP0, CPS1, ST18, RPS2, CAPS, IL32, SH2D6, CLU, NUCKS1, HSPD1, DPYSL3, TOX, COXFA4L3, MIA3, GMNN, CARD18, AVIL, KRT19, RPS18, LGR4, RPL17, CLCA1, AGR3, ELL2, SST, CADPS, NCKAP5, FUT9, CD44, MX1, MTHFS, AGBL4, PAM, ARHGAP26, MT-ND3, RACK1, ADIRF, ASPM, H4C3, DNAH6, RPL37, FYB1, ALDOB, REG1A, SCGB3A1, NEBL, LTF, NOTUM, CCSER1, JUN, STARD13, SYN3, HPGD, LY6E, TUBB, SNTB1, LIPF, IL1R2, ITPRID1, CFTR, MEIS1, AKR1C3, RSPH1, KRT17, BIRC3, EIF4A1, PDIA4, MUC5AC, DNAH7, GP2, PHGR1, PRSS12, BEST4, PLCG2, HMGB2, UBE2C, APCDD1, RPL6, CHGA, CBFA2T2, MSLN, HLA-DRB1, SPINK1
